Source: Rummagene, which extracts columns of genes from supplementary tables. Genes are given as human symbols even where the study used another organism, and not in the table's order.

Genes (183): CARD16, NFATC2, TAP1, IL2RA, HMGB1, SCGB3A1, TPP1, LTB, S100A11, IL10, CCDC50, FRMD4B, F5, LCK, IKZF2, CD58, CDK2AP2, TTN, GABARAP, NR4A3, SPCS1, WDR83OS, RHOH, CCR6, DDIT4, OGDH, CXCL13, CD79A, TRIB1, CIB1, RALGDS, CEP128, FAM43A, NAMPT, CD38, NAB1, SOD1, SERF2, GNG4, SERPINB1, JPT1, IQGAP2, HSPA1A, G3BP2, GNG2, HLA-DPA1, ZAP70, ARL6IP1, TXN, TNFAIP3, PHLDA1, FTH1, PRDX1, TPST2, NDUFC2, SNX9, CD4, TPM4, TMCO1, ROMO1, ACTR3, ELAPOR1, UBB, SOCS3, MT-CO2, MCL1, ODC1, PTGER4, RGS2, POU2F2, NIBAN1, SEC61B, PARP1, LGALS1, GNG5, ETV7, F2R, PRRC2C, POU2AF1, NDUFA13, SMC5, CLDND1, STK17B, CALM1, ATP1B3, CNIH1, SHMT2, ELOB, FOXB1, THADA, IFRD1, PDIA6, NCF4, CALM2, CD53, SRSF7, ARID5A, PDE4D, FOXP3, TSC22D3, ANXA2, DUSP2, HLA-DPB1, IL10RA, ANAPC11, HLA-DRB5, ATXN1, SEC11A, PDE4DIP, ARPC5L, ARHGAP10, ARGLU1, FOSB, LSP1, PKM, TNIP3, LGMN, IRAG2, SLA, COX6A1, ZBTB10, ETV6, TNIK, CXXC5, SPCS2, SURF4, TLK1, BACH1, CD200, PVALB, CALR, SESN3, GALM, PELI1, FOS, MT-CO3, RBM39, CHST11, HLA-DRB1, TAGLN2, VIM, GADD45A, ARID4B, CASP1, RTP5, LAT, H2AZ1, PASK, PTMS, CDKN1A, SFXN1, TPI1, MYO1F, ATP2B1, HIF1A, TRPS1, RTKN2, EPSTI1, S100A10, YWHAB, LIMS2, MACF1, STOM, SKAP1, SMS, TIPARP, FLNA, VOPP1, ARL6IP5, TNIP1, GBP5, CCR4, BIRC3, COTL1, DBI, ISG20, TNFRSF9, CADM1, PTPN2, FAM53B, NDUFB2, DUSP5, BRK1
Column: 41590_2024_1926_MOESM5_ESM.tsv--gene

Paper: PMC11362011
